Source: Rummagene, which extracts columns of genes from supplementary tables. Genes are given as human symbols even where the study used another organism, and not in the table's order.

Genes (1063): ARL6IP1, IL1RAP, NTMT1, SRGAP2, KAT7, EXTL3, DNMBP, UIMC1, UGCG, SND1, PFDN6, AMD1, NPW, NEDD4L, TRIM5, CKMT1A, KIF18B, B3GAT3, GANAB, PML, NTHL1, PCSK9, SAP130, ZCCHC7, DRAM2, H2AZ2, EPCAM, PTRH2, FRK, FXR1, MSN, EIF2AK1, KAT8, KLF9, POLR1E, IDH3G, RAC3, KCNQ2, RGS2, WWOX, NECTIN2, NR4A3, DNAJB1, TIA1, MRPS34, RAB20, ZNF217, FAM117B, NR1D1, BHLHE40, PRRC1, NUCKS1, RARA, RPN1, ZNF296, CEP170, ELAVL1, KIF20A, CIC, EFCAB14, ARF5, NSUN4, NIPSNAP1, UBE2H, TOB2, PRKD2, EIF3A, SLC25A36, KDM5A, TSC22D4, C1QBP, SRSF4, SDE2, ARF1, GNB1, TCF7L2, MRPL2, HSP90B1, PPP1CC, CWC27, SKIC2, EIF4A2, RNF24, UQCRC2, TMCO1, HLA-E, DUSP8, RRAGD, BUB3, UBA1, ATAT1, OSR2, CD164L2, LINS1, MRPL4, EIF4A3, IMPDH2, CCDC12, YJU2, MTA1, BCL9, AIP, WASF2, ACIN1, AZIN1, CLU, AMOT, AAMP, MFF, STMN1, KYAT1, RUBCN, COX10, SFSWAP, PABPC1, RAC1, PTGR1, GARRE1, AOC3, KHDC4, CDV3, HERC5, AP1S3, PRMT1, DDX54, SMARCD2, PIR, EIF3H, RPL27A, PABIR2, LNX1, ZDHHC6, HSPA5, NBR1, SF3B3, COLGALT1, BCO2, ABCB7, RPS5, CDKN2D, ABCF1, CLK2, RHPN2, MBP, PTPRM, RPSA, GABARAPL1, SLC2A12, ZNF532, MRPS21, TMED3, KLF16, RPS13, LMNB2, ALDH18A1, INCENP, SF3B2, RPS3A, USP19, NEDD9, PIAS1, KLHL24, NTAQ1, CLDN7, LAMB1, MRPS30, MAP2K3, NOC2L, SHLD2, TAF5, HADH, NAP1L1, XAB2, CBLL1, PHB2, TGFBR3, ZBTB18, NOB1, ETV3, SRF, CEP57, TUFT1, RNMT, CDT1, MRPS27, AHCYL1, AGO2, PTCH1, RTRAF, SPINT1, LIX1L, NOCT, DDX41, RTF2, ARIH1, MAPT, RPL13A, FBXL20, PAK4, QPCTL, CDCA4, UBALD1, BCL6, GPBP1, RPS12, PLA2G4A, DAZAP2, NPNT, HEBP1, FCHO1, CS, CDON, ERGIC3, RPIA, ATP8B1, SLC35A2, FGFR4, ZNRF1, CDKN1C, WHRN, TTC3, MSL2, MCRIP2, TTF1, MRPL10, SRRM2, TAGLN2, COPS2, MRPL48, ECSIT, CLPB, LENG8, CDK2AP2, SLC38A2, EHMT2, KDM1A, MDM4, SINHCAF, RPL3, BTF3, GBF1, CCDC28A, H3-3A, KLF6, ERI1, CCDC77, FA2H, IFNLR1, NARF, STIP1, GOLT1B, YKT6, UPF1, FOSB, SEMA4G, TMEM9, CDKN1B, RC3H1, DDX49, CTDNEP1, TRAF7, YIF1B, AKAP17A, OGDHL, NOS1AP, RPL30, LAPTM4B, RPLP2, WDR45B, PER1, GKAP1, ATP1A3, SYF2, TSPAN13, HNRNPDL, GPX8, NAA80, CAPRIN1, NR4A2, FBXW2, RRAS, CCT3, LSM12, AP1S2, EIF2D, COX5A, LSM2, NDUFA10, NLGN2, RPS20, KLF4, MICA, NCKIPSD, COPE, UQCRB, SDHB, PQBP1, JUN, C19orf53, RAB40C, EIF3L, RPS6, MEF2D, EIF4B, FDFT1, CHMP2A, TWIST1, PCMT1, RPLP0, RAC2, AURKB, RPL23, RUMY4, ASAH1, ALDOC, RPL39, VPS72, RELA, DUSP1, LSM14A, NCAPD2, GLRX5, TMEM167B, TLCD5, PMEL, EIF1B, VDAC2, ETS1, ZNF574, INSIG1, ANKRD10, FAM76A, DUSP9, HACL2, FAU, CHP1, DPP3, TUBB4B, NPM1, APEX1, CUL4B, CACNB4, DARS1, GNL1, DUSP5, RPL21, CSNK1E, RPS21, PTPN1, ARTN, SPOP, LETMD1, FAM117A, DHX15, INAFM1, RPL38, KLHL26, MECP2, HCFC1, PEBP1, PHF7, RASSF5, CDK7, OS9, CTU1, MNT, ATP1A1, SIRT6, ZNF34, INPP4B, IFITM2, OGFR, ITM2C, RPS27, ZNF57, PSAP, HNRNPUL1, CSRNP1, SREBF1, MOSPD1, BBC3, CSRP2, FUNDC2, CMTM8, FBXO31, ING1, CRKL, TM9SF4, LYRM4, RPL22L1, NARS2, ATG101, FOXK1, COX4I1, JMJD1C, DPF2, TNFAIP8, MAST1, ARHGAP29, LUC7L2, B4GALT3, TAF1D, KGD4, CYP27B1, SLC25A23, CXXC1, DEPP1, TESC, ACBD3, AK2, PNN, YY1, ODF2, TSC22D3, RSRC2, SLC39A10, B2M, CHCHD6, TRIB1, EDA, SS18L2, NACA, TMEM183A, UBE2O, NELFB, DCAF11, RNPS1, L3MBTL3, USP43, MED15, SLC25A5, RPS9, KRTCAP3, POP7, PPA1, RPL7A, MAN1A1, IPO7, BYSL, TRMT112, HCFC1R1, LEPR, MANBA, FBXO32, GID4, DCTN3, NFYA, ST13, MID1, POLDIP3, STX8, ATAD1, CENPV, RPL7, TUBGCP4, RPL22, CLDN4, RPL5, ZMAT2, CCN2, ACACA, NPM3, SNRPD2, RALGDS, CCDC112, KAT6A, TESK2, CRY2, RND3, GDE1, C8orf33, GRPEL2, MTF1, IMP4, TMEM51, SMAD3, SNIP1, EIF3D, BCAT2, DTX2, HSBP1, NUDC, KIFC1, SEC62, NOA1, KRT10, AP3S1, PPP1R15B, SET, EPHX2, CBX1, TMEM120A, RPS26, GOLGA2, PTPN2, CLCN6, ACAA2, RPL6, SAMD1, HNRNPC, AKAP13, THRA, DDOST, LSM7, RPL24, MPV17L2, CTCF, CHD7, TOMM20, DLG4, ISG15, ATP5MC1, SNAP47, CXCR4, UQCC2, AKAP8L, LRRC59, PRKCH, FBXO33, IRS2, SOCS3, DPM3, CITED2, SLC35E1, TES, PPIA, PRRT1, DCTPP1, EFNA3, CHERP, PDP1, AFMID, ARHGAP33, LIPA, TBC1D25, JPT1, INTS13, SNRPE, EIF3K, MAP1S, FAAH2, OTX1, MRPL45, LTA4H, APMAP, ABHD2, TMEM40, THOC3, C2CD2L, NUMA1, ARID5B, TOMM7, FBLN2, DHCR7, TEAD1, RUMY2, IRF6, TMEM101, PRKCSH, HDAC5, RPS7, TIPRL, RPL14, TENT5A, EIF3E, LCORL, ZNF449, TFB2M, ZBTB10, SP4, CCDC9, WARS2, ACACB, LDAF1, OBSL1, SMAD4, OSER1, EPS8, NDUFB7, FBL, UBL5, NAMPT, RPS19, MIDN, FYTTD1, ZNF333, BAMBI, DDX50, JMY, CXADR, RPS28, TXN2, AMOTL2, DNAJB5, RPL41, PAIP2, RPS18, CDC25B, TOP1MT, ELOVL5, HECA, STOM, NXT1, NPC2, EYA3, JUP, LDHB, UQCRH, ZNRD2, RAB11FIP4, TMEM158, HES4, LIPG, SLU7, ADNP2, YPEL5, CDC20, C1orf52, RAB13, KMT5C, EARS2, CCN1, CTNNBL1, ZC3H3, DEF6, TMED4, TMEM256, RAB11FIP5, YWHAG, HIGD2A, MAZ, RHOA, VCPKMT, SEC13, RAB4A, BSDC1, E2F8, TMED9, ZNF408, MBNL2, CHD3, CDR2, USP39, RPS29, CREBRF, ATF3, MORF4L1, CIRSR, ASXL1, NELFA, GPRC5B, SUN2, EXOSC5, VARS2, TRIM28, CMBL, ITPRID2, ARHGAP19, RPS4X, PHF5A, HMGXB3, PRPF38B, PDCL, STEEP1, POLR3D, TLE1, EIF3G, ZNF281, PNPLA8, NOLC1, FAHD2A, SLC39A7, RHOB, ALKBH7, MISP, COXFA4, KDELR1, YIPF2, ATP1B1, NFATC4, COQ8A, HDGFL2, SLC1A3, RBX1, SPTY2D1, SPAG7, TMEM59, LUZP1, RPL35A, DHX38, SREBF2, GNL3, CENPX, FTL, NEK6, PARD3, DNAH14, KXD1, SRP68, CUL7, RPL15, MKRN1, SAT1, RPS24, BCS1L, SPRY1, CNN3, SART3, CWF19L2, NR4A1, BZW2, FBXL15, CDCA7L, NF2, NCBP2, PDXP, CXorf38, HK2, DHPS, MRPL43, GPC3, GAD1, OSBP, RPL27, DBP, ZNHIT1, MARCHF6, RPL4, NONO, TNFAIP3, TENT5B, NR1D2, HSPB1, GSE1, CADM4, NOSIP, CNTNAP1, PJA2, KTN1, MAN2A1, BANF1, TMSB15A, GLRX, PTPN23, MYC, ZNF444, GTF2F1, BAG6, SIN3A, SLC6A6, PPM1J, PLPPR2, TUBA1C, PAG1, PLA2G6, STK11, SART1, TLE3, RPS25, CSNK2A1, TMSB10, CLINT1, PRRC2C, CABIN1, HNRNPA1, IVNS1ABP, KARS1, PIM1, PLD2, EXOC4, WEE1, RPL9, ZBTB48, CDH24, UNG, SCRN2, F11R, SERBP1, RPL37, SUGP2, CCNT1, TCERG1, EEF1A1, TRIM4, FHIP1B, MAFF, NOAZFP, RBM18, ELF3, RPS17, VAPA, KIAA2013, ZDHHC20, MBD6, PTBP1, HAUS4, MXI1, BCAS3, SNX5, ARMC10, POLR1F, CHST7, NR2F1, ASMTL, HABP4, RPS3, RASSF3, RCE1, HMGCR, RIPK4, SSR2, MXD4, GEM, HERPUD1, RPL11, RPL31, GNB2, BACE2, EBP, ERMP1, PAF1, HES1, RPL34, UBE2S, ARF6, ATG9A, CAMLG, MICB, CLDND1, RNF123, ZFAND5, UBA52, DAPK3, CBFA2T2, UTP18, ACTR3B, RPUSD4, TOM1, RPS27A, SOCS5, UBALD2, ARFIP2, CGN, H1-2, SNRPA, RPS11, RPS16, LRATD2, IFITM3, NHP2, IPO5, UBC, TTC38, PTPRS, CUTC, EIF3M, RAB25, ZNF264, ALDOA, MAP3K13, FAM234B, P4HTM, ANKRD9, ILF2, COPG2, MRGBP, CTDSP2, PHC1, FOXJ3, RRP8, GPN3, IGSF8, FABP6, ANAPC11, DACT1, PHF20, ARHGAP23, SSRP1, RUMY1, NMT2, CLNS1A, SF3A2, RPL37A, CNNM2, PDIA5, NOM1, NSA2, CSNK2A2, SUMO2, CYB5B, TGM2, POLR1D, CAMSAP3, GAPDH, HLA-DMA, EIF3I, USP42, SIAH2, FRAT2, APLN, PFDN5, DMAC2, CASZ1, MPG, SNRNP48, SCML1, HMG20B, PRUNE1, HMGB2, RPL32, ACVR2B, YME1L1, ASIC1, SNU13, CD44, EIF4E2, RPL10A, IGF1R, TNFRSF21, PRELID1, PHF13, SRSF11, OTUD1, RNF122, SQLE, UTP25, LRRC8A, DNAJB2, SAP30, RPL36AL, ARID1A, MDH2, SH2D3A, METTL9, NAA38, YWHAH, SAR1A, PIM3, FASTKD4, ZBTB11, PDCD4, SNX3, DAGLB, UBAC2, HNRNPF, PTMA, P4HA1, GABRD, CNBP, TBC1D1, TRIM2, NUAK2, TMEM205, SPINK2, ALKBH2, DHX40, GTPBP1, SNAI1, CBX8, DKK1, MRFAP1, SLC41A3, TTC9C, COX7C, ZFP36L2, GNAI1, MSMO1, ZNF580, EIF3F, SH3RF1, POLD1, CKS2, JUND, RAB12, EML2, ANKZF1, SRP14, CLK3, KAT5, SEC11A, ARID5A, SLC25A25, PUM1, PTP4A2, FSCN1, ACSL3, NT5M, RPL13, SCNN1A, EBPL, RPL36, SMYD3, ATP5MJ, GMCL1, POP5, GIPC1, ZNF394, STAT3, SAMTOR, OR7D2, USP2, MB21D2, SNRNP70, SPTLC1, PISD, TMEM53, MDC1, AHCY, RPL35, SLC25A26, CLDN12, MXD3, RBMX2, TXNDC5, GPAT4, THUMPD1, CSDE1, SPATS2, RPS14, POLR2H, RPL18, MMUT, RTN3, CUTA, RNF5, COPZ1, RAVER1, RCN2, TECR, TBCA, MTX1, ATP5MC2, TSPAN3, PTGES3, BNIP3L, TAF10, BRD8, SZRD1, SCD, PRPF4, PTOV1, SMC5, TARS2, PSMG2, CLK4, SF3B6, XRCC6, SF3B1, SCAPER, GNL2, CAV1, HDHD5, TMEM94, ACSM3, LRRC47, TRIQK, COX6B1, APOBEC3B, RPS8, SERGEF, ZFP36, IGBP1, RAB14
Column: 12864_2020_7197_MOESM8_ESM.xlsx-HCTSiRNvsHCT_NT_DEG_down-Gene_id_common
Caption: the jouvence depletion (siRNA condition), we found 1102 DEG in common (see Suppl. Table S**7**)  Additional file 8: Table S7. jou-overexpression: genes Up versus siRNA: genes down (1102 genes)

Genes (1061): LMNB2, RRP8, EFCAB14, PHF20, GNB2, NAA38, ZBTB48, NONO, ARTN, EXOC4, ISG15, OSBP, EIF3F, SNU13, RPS17, PRPF38B, TGFBR3, SEC13, RPL35, EPHX2, PFDN6, DUSP1, PTMA, LRRC59, SDHB, SRF, MEF2D, CCDC28A, RIPK4, KAT6A, HERC5, IMP4, RPL9, ZNRF1, PPP1CC, ECSIT, FDFT1, C8orf33, SLC35E1, OBSL1, RPS26, AP1S3, DHX15, PNPLA8, CCN2, RPL37A, UBC, GNL3, PTBP1, CDCA7L, OGFR, GTPBP1, ZNF296, RPS4X, HECA, SHLD2, RPS7, EIF2D, LAPTM4B, HNRNPC, TCF7L2, RASSF5, MAN2A1, CNBP, TMSB10, RAC1, HNRNPF, PRELID1, COX7C, CCN1, ST13, APMAP, PDIA5, EPCAM, ACVR2B, LSM7, GNL2, MAST1, TAF5, YKT6, JPT1, BCAT2, CHCHD6, LIX1L, UTP25, CSNK2A2, MTF1, FRK, ZNF574, DHX38, GPX8, FUNDC2, ARF5, ALKBH2, SNRNP70, RSRC2, HCFC1, MTA1, NOC2L, TESC, AP3S1, YJU2, NMT2, ARF1, FBXO33, SPATS2, CDH24, TM9SF4, NOA1, VARS2, AHCY, SPTLC1, DEPP1, IL1RAP, RPL22, RHOA, STEEP1, PIR, ACSL3, MFF, BTF3, ZMAT2, THUMPD1, NPNT, KHDC4, PRRT1, PTPRM, SRSF4, PLA2G4A, CD44, TMEM101, PRMT1, SLC41A3, APOBEC3B, COX5A, RPL13A, RAB11FIP5, AZIN1, CCDC12, COPE, TECR, UTP18, CWF19L2, RBX1, JUND, CLINT1, SRRM2, RUMY4, SND1, ARFIP2, RPS5, IFITM3, PRUNE1, HACL2, CRKL, EIF3I, DCAF11, SEMA4G, KYAT1, CTDSP2, RAB4A, AGO2, PDCD4, CCNT1, APLN, GIPC1, AKAP17A, ZNF57, ZNF333, MNT, CDC25B, KLF6, FAHD2A, ATG101, NXT1, POP7, ZNF532, NIPSNAP1, PABIR2, CCT3, TRIM28, ODF2, SKIC2, UQCRB, ACACA, FBXL20, SREBF2, YWHAG, DDX50, ACAA2, NUMA1, RAB40C, RAB12, EPS8, MDC1, COXFA4, FBXO31, OTX1, TMEM51, CDKN1B, EIF3M, PNN, RPS13, YIPF2, RPL24, SH2D3A, POP5, SCD, P4HTM, PDXP, TRIM5, NSUN4, EARS2, PSMG2, CTDNEP1, ITM2C, GARRE1, SRP14, NPC2, FCHO1, SOCS3, H3-3A, MRPS30, RPS21, WARS2, RPL10A, YIF1B, DNMBP, LIPG, IRS2, KIF20A, PTOV1, MYC, TTC9C, MDM4, CNNM2, RALGDS, KTN1, INCENP, CREBRF, CHD7, PPM1J, H2AZ2, HDAC5, PHB2, CHERP, CITED2, TRIB1, SLC38A2, ATAT1, FHIP1B, FYTTD1, ETV3, ATF3, SCNN1A, POLR2H, GAPDH, OGDHL, RPS14, DNAJB2, TUBGCP4, HNRNPDL, HDHD5, YME1L1, NTHL1, PLA2G6, SF3A2, GBF1, UPF1, ALKBH7, RHPN2, ANKRD9, PHF5A, VPS72, RELA, RPL32, PRKCSH, HMG20B, GABRD, BCAS3, TMEM59, ARHGAP33, MXD4, RPS25, ASMTL, ELAVL1, UNG, MED15, CKS2, FAM117A, GPRC5B, ARF6, HSPA5, RBMX2, KLF9, PDP1, FA2H, HEBP1, UQCC2, CSDE1, ZNF580, MCRIP2, DNAJB1, TRMT112, POLD1, MXI1, NOLC1, NARF, AFMID, THOC3, DUSP8, RPS6, EIF2AK1, EIF4A3, RPLP0, AMOTL2, MRPL43, SYF2, RTN3, COPS2, NLGN2, ARID5B, IDH3G, KXD1, SEC62, IMPDH2, MDH2, PRRC1, RGS2, RPL18, DBP, RUMY1, GKAP1, SNRPA, MSN, TSPAN3, CLNS1A, CABIN1, USP19, RPL5, HES1, FAU, HK2, ALDOA, TNFAIP8, CUL7, BSDC1, RPS16, YY1, MAN1A1, TNFAIP3, DCTN3, TAGLN2, CUL4B, MOSPD1, HNRNPA1, RPS27A, MAP2K3, XAB2, BCL9, ALDH18A1, TMEM120A, PTPN1, PPP1R15B, SERBP1, INTS13, ACACB, WEE1, FAM76A, MORF4L1, NPM3, BAMBI, RPS24, SART1, SRSF11, SMAD3, DUSP5, SLC25A5, SNIP1, CBX8, RPS9, PTRH2, RC3H1, SLC25A23, SLC25A26, DDX54, SUMO2, QPCTL, MMUT, B4GALT3, DHPS, C2CD2L, EIF4A2, PJA2, SS18L2, TLE1, HSBP1, MIDN, JMJD1C, CSNK1E, TMSB15A, LYRM4, ETS1, MPV17L2, MRPL10, LENG8, WWOX, POLR3D, BAG6, RPS12, SLC39A10, HMGB2, NR1D2, PAF1, NPW, FRAT2, SSRP1, FOSB, SAR1A, GANAB, TXN2, MBD6, CLK4, FOXJ3, TTF1, PTCH1, HES4, AKAP13, SRP68, RPS19, RPL7, GNL1, CEP57, ITPRID2, RPS20, TRIM2, TFB2M, CLDN4, CS, SAT1, BACE2, DCTPP1, CLDN12, GPC3, TRAF7, CLDND1, MRGBP, SIRT6, KLHL26, NARS2, TLE3, SUGP2, SPINK2, PCSK9, RPS29, ATP1A3, SUN2, FBLN2, RPL13, LDAF1, POLR1E, MSMO1, USP43, UBAC2, ZBTB18, HSPB1, CBLL1, GEM, RPL3, CDK7, JUN, VAPA, SPTY2D1, AIP, CADM4, RPL34, DARS1, ZNF408, NELFA, USP2, DHX40, RPL30, OSR2, STAT3, TLCD5, ASIC1, PISD, SF3B6, EIF3A, RNPS1, ALDOC, HDGFL2, EIF3G, RPL35A, IGBP1, UBE2H, SMAD4, RNMT, CBX1, EBP, KMT5C, ERI1, MAP3K13, EIF3E, RPS8, NUAK2, RNF122, CTNNBL1, TUFT1, BNIP3L, COX6B1, RUBCN, STK11, HSP90B1, SLC25A25, ZDHHC6, MECP2, KLHL24, ARID5A, PML, PPIA, DDX41, ATP1A1, E2F8, ARIH1, NFYA, CNTNAP1, VDAC2, AOC3, RPL41, LIPA, BYSL, TMEM9, CIC, CHP1, CHMP2A, TTC3, KGD4, RASSF3, PTPN23, PLPPR2, TARS2, NOB1, GABARAPL1, TMED4, CDK2AP2, RNF123, ZC3H3, PARD3, MAP1S, RPL22L1, IPO5, AP1S2, RAC3, ZNHIT1, CDR2, METTL9, DAZAP2, RBM18, TSC22D3, LINS1, RND3, ATAD1, RCE1, TMEM183A, SF3B3, CAPRIN1, SAMTOR, KLF4, PMEL, NEDD9, SMYD3, COPZ1, CDON, MB21D2, CDCA4, ACBD3, PER1, CLDN7, TMEM94, PHC1, UBE2S, PHF13, EHMT2, RTF2, MAFF, BANF1, TGM2, GDE1, PRPF4, ZNF449, GNB1, RPLP2, ACSM3, ANKZF1, LDHB, PHF7, IFNLR1, NT5M, TEAD1, MKRN1, JUP, CDC20, EFNA3, FXR1, NOAZFP, NOM1, ANAPC11, RUMY2, TIPRL, HLA-E, IPO7, DAPK3, RAB14, ZDHHC20, NR4A3, RPL7A, PLD2, TRIM4, CXADR, RPS28, DRAM2, SCRN2, PCMT1, NELFB, TTC38, MRPL45, LRRC47, CTU1, RPS11, SCAPER, EXOSC5, MBNL2, PIM1, C1QBP, UGCG, SNAI1, USP42, CWC27, NCAPD2, UBA1, COX4I1, ABHD2, CLK3, NCKIPSD, C1orf52, ARHGAP19, SEC11A, PQBP1, SH3RF1, MRPL4, HIGD2A, UBALD1, ZNF264, PABPC1, RPS3A, APEX1, GPAT4, TUBB4B, DUSP9, STOM, MXD3, RAB11FIP4, MRPS21, OS9, RRAGD, RPL38, TMEM158, ADNP2, EIF3L, SAP130, GLRX, SMC5, SRGAP2, ACIN1, GSE1, GOLGA2, P4HA1, CUTC, LNX1, MRPS34, ZFP36L2, LUZP1, MISP, MSL2, HNRNPUL1, YWHAH, ACTR3B, TMEM205, ZCCHC7, HMGCR, GAD1, KDM1A, TESK2, SQLE, PRRC2C, LAMB1, GOLT1B, BCS1L, LSM12, DEF6, MRPS27, CASZ1, MRFAP1, EML2, CTCF, BHLHE40, GTF2F1, KRT10, MRPL2, SF3B2, ZNF281, BBC3, FBXW2, PTPRS, EXTL3, EYA3, COX10, DDX49, ZNF394, BCL6, DACT1, UQCRH, CAMSAP3, CKMT1A, PIM3, EIF4E2, RTRAF, SERGEF, FSCN1, CENPV, TENT5B, CDKN1C, FABP6, TIA1, TBCA, KDM5A, NEK6, CHD3, RAB20, SLC35A2, EBPL, RAVER1, ATP5MC2, GLRX5, ZFP36, USP39, GRPEL2, PTP4A2, TSPAN13, NR2F1, ARHGAP23, RPL39, MICA, HMGXB3, CAMLG, SP4, MBP, DHCR7, TXNDC5, ARL6IP1, SNRPE, CIRSR, TMEM256, TOP1MT, EDA, COPG2, INAFM1, SREBF1, PAK4, IGSF8, MAPT, PRKCH, SCML1, NTMT1, ZBTB11, SIN3A, FAM117B, ANKRD10, ZNF444, IFITM2, GNAI1, ASXL1, IRF6, DNAH14, AAMP, PSAP, TUBA1C, RPL37, DPF2, WASF2, THRA, FAM234B, NFATC4, POLDIP3, SNRNP48, TOMM20, JMY, AHCYL1, CRY2, TAF10, RPL14, RNF5, AMD1, NOCT, ATP1B1, L3MBTL3, LCORL, DKK1, TMEM40, RPN1, CLPB, MARCHF6, GPBP1, MTX1, ELF3, CLU, LTA4H, TOM1, CHST7, H1-2, IGF1R, HCFC1R1, BUB3, ZNF34, B2M, NAP1L1, SAP30, SINHCAF, XRCC6, ARMC10, SET, ATG9A, PUM1, PAG1, NACA, PEBP1, FMC1-LUC7L2, TNFRSF21, TMED9, CYP27B1, SIAH2, TWIST1, PRKD2, INPP4B, MRPL48, ERGIC3, TMED3, EIF3D, RPS27, KAT7, PFDN5, KAT5, NR1D1, NOS1AP, MID1, FBXL15, CSNK2A1, SF3B1, NCBP2, TCERG1, RARA, RPL27A, FTL, TAF1D, CDV3, RPS3, TBC1D25, RAB13, CLK2, ZBTB10, RPSA, NOSIP, RAC2, AK2, ZNRD2, RCN2, UQCRC2, NAMPT, ELOVL5, RHOB, ABCB7, RAB25, CCDC9, VCPKMT, RPL4, NHP2, HERPUD1, TES, ATP5MC1, SLU7, NDUFA10, LRATD2, ATP5MJ, SOCS5, ABCF1, COQ8A, KLF16, RNF24, CDT1, NUDC, CUTA, TRIQK, DAGLB, UBL5, SLC25A36, SNX5, SNRPD2, HLA-DMA, EIF3H, SMARCD2, FGFR4, TOMM7, SNX3, KCNQ2, RPS18, SART3, BRD8, CCDC112, RPL15, RPL6, DTX2, GID4, IVNS1ABP, SPOP, CXorf38, PPA1, HAUS4, MANBA, NF2, KIF18B, NECTIN2, RPIA, NR4A1, RPL11, UBE2O, DLG4, SSR2, EEF1A1, STIP1, CBFA2T2, AURKB, LSM2, RPL23, ILF2, MICB, CXXC1, TOB2, OTUD1, FOXK1, KAT8, UBA52, ARHGAP29, WDR45B, NUCKS1, KRTCAP3, CDKN2D, CCDC77, ZNF217, COLGALT1, B3GAT3, TMCO1, KIFC1, FBXO32, GPN3, ERMP1, ARID1A, HABP4, RPL31, NEDD4L, RPL21, STMN1, SLC39A7, CAV1, OR7D2, FASTKD4, PDCL, DNAJB5, UIMC1, F11R, EIF1B, POLR1F, CGN, CLCN6, NTAQ1, PTGR1, NBR1, SZRD1, BCO2, CMTM8, ATP8B1, MPG, RPUSD4, LETMD1, TMEM53, EIF3K, EIF4B, DDOST, KDELR1, OSER1, GMCL1, ASAH1, DPP3, SLC1A3, INSIG1, POLR1D, RRAS, CYB5B, CEP170, LRRC8A, NR4A2, DPM3, SLC2A12, NDUFB7, STX8, CACNB4, SDE2, CMBL, YPEL5, FBL, CNN3, RPL36, LEPR, SFSWAP, MAZ, HADH, DMAC2, TBC1D1, FAAH2, RPL36AL, CSRP2, PAIP2, NSA2, SPRY1, KARS1, TMEM167B, ING1, SAMD1, PTPN2, PIAS1, SPAG7, SNAP47, AMOT, SLC6A6, NPM1, BZW2, C19orf53, AKAP8L, SPINT1, CXCR4, PTGES3, CSRNP1, UBALD2, TSC22D4, LSM14A, KIAA2013, TENT5A, RPL27, CD164L2, WHRN, ZFAND5
Column: 12864_2020_7197_MOESM8_ESM.xlsx-HCTSiRNvsHCT_NT_DEG_down-Gene_Name
Caption: the jouvence depletion (siRNA condition), we found 1102 DEG in common (see Suppl. Table S**7**)  Additional file 8: Table S7. jou-overexpression: genes Up versus siRNA: genes down (1102 genes)

Genes (794): ZNF502, NCBP1, SACK1F, MEGF8, ZNF816, ACVRL1, HNF4G, GALE, PLEK2, TMEM184A, SNTB1, B4GALT7, EPHB2, ADCY9, AP5B1, C1RL, FAM228B, FERRY3, DSP, MFSD6, RBPMS2, CCDC69, PRSS57, TSKU, DLK2, MRAS, OLFML2A, ADAP2, DIS3L, BTC, TPM1, SLC48A1, SPATA20, NRP1, SRD5A1, ALDH1L2, ABCA12, DRAM1, MST1R, HOXB9, PALS2, COMMD5, C1orf216, IL15RA, SYNPO2, CPTP, TMPRSS13, CYP1B1, ICOSLG, MANEAL, SMIM10L2A, B3GNT9, DSC2, NOL9, ZBTB4, SRC, LDLRAP1, PKD2, TYSND1, IARS1, PRMT6, BRIP1, MLPH, TMPRSS11E, APLP2, UNC13D, CBLN3, SERPINB8, TBX1, NSUN2, PCYT1A, INSYN1, EPB41L5, STK10, VWA1, ADGRE2, SIPA1L1, FOXQ1, ADGRA3, TBP, ARHGAP10, ZNF780A, NFE2L3, ZNF268, RBM47, ADAM19, GPRIN1, ANKIB1, JPT2, IGF2R, TMEM139, EPS8L2, MLH3, ZNF445, EHBP1, C1QTNF1, KBTBD11, DYSF, KAT2B, ZNF234, TMEM37, UBE2E1, SLC6A17, MCOLN3, ADAT1, XYLT2, RTCA, CORO2B, DEGS1, FZD6, CLCN7, APOBEC3F, PPCDC, SMIM3, TTYH3, SPDYE3, SYT13, FEZ1, ALOXE3, NOP56, SLC7A11, LHFPL2, INPP1, CHDH, FURIN, PNPLA4, TTYH2, PXDC1, SHANK2, ZDHHC14, ARHGAP39, SCN4A, PIGW, FSCN2, CRYBG1, TMEM250, MR1, RDH13, ARRB1, NPAS1, USP9X, B4GALNT1, ZNF525, ATG2B, SYTL2, LRRC58, ARPIN, CLN6, TCF19, LPAR5, VCAN, ISM1, SYNC, EPM2AIP1, ST6GALNAC2, ZNF469, UPP1, SERPINA1, HAUS6, PJA1, SPTSSB, ABCD1, SLC20A1, FAM114A2, KIRREL1, REPS1, CPT2, PARP4, NUP54, ARSD, KIRREL2, PLXNA1, MOB3C, CCDC90B, UBR1, S100A11, SHROOM1, RNASEH2B, RBBP8NL, GPER1, NBN, IRAK1, BTRC, SLC36A1, MYBPH, DNAJC30, PDS5A, TRAK2, SLC37A2, ADAM21, AIFM2, ZSCAN29, C2CD2, CYTH4, FGD1, BEND3, PIAS2, NCKAP1, TMEM151A, NFE2L2, NDOR1, RPAP2, FGF19, DPYSL4, KCTD11, LTBR, ORAI3, STXBP5, SEMA3G, NRIP1, NATD1, PTER, MELTF, TIRAP, SPRED3, TMEM165, DCAF6, LAD1, GALNT1, STEAP2, CHML, BMAL2, GXYLT1, SLC37A1, MYO1C, ALCAM, PTPN21, NAE1, ACADM, PSAT1, RIN3, METTL22, TMEM150A, ALG10B, PARP9, SEPHS2, PLEKHG1, MMP1, VSIG10, EPHA10, MICALL1, RPP25, AHNAK, TTC31, SMAD7, HID1, ITPRIPL2, TLE6, LRSAM1, ZNF594, SNX19, ROCK2, SENP6, CHST3, TSPAN18, HYCC1, ANGEL2, ADGRG1, IL20RB, FSTL3, SUN3, SLC6A9, ZHX1, RMI2, INKA2, LYPLAL1, CDS2, TMCO4, CALM1, NTN4, SLC25A24, CASKIN1, EEF1AKMT1, OSBP2, FAM111B, ADORA2B, PIP5KL1, AGPAT3, SHH, IKBKE, LAMA3, RBBP9, APPBP2, CAPN5, POLR3F, TNK1, WNT9A, NAV1, PPP6R3, ATR, BMP4, BHLHA15, ABHD8, LPGAT1, PSMG1, EIF5, COX19, SLC1A4, ZFYVE16, BRF1, USP40, ZNF664, SHC2, UBE2J1, CSPG5, BAG2, DIDO1, SLC35C1, PRAG1, LHX5, PIP4K2C, TMEM131, MBTPS2, CCDC15, DCBLD2, NMI, SUGP1, KCTD1, ABCC3, PPP1R10, SEC14L4, DGKA, SH2D4A, C5orf34, ITGA3, MED29, COL6A3, SFPQ, TUG1, KIF1C, SACK1A, TMT1B, TJP1, TEKTIP1, GPRIN2, KLK7, MAPK8IP2, DRD1, ACOT11, CDC42BPA, SLC9A2, CLCN2, CD24, KCTD12, LZTS1, PLEKHA8, NCOA2, HRH1, TAS1R3, ID2, AVEN, KLHDC7B, GEMIN4, IMPACT, MGME1, GMFB, ACTA2, SPPL2A, CELSR1, VPS36, KLLN, HPS6, WDR72, RNF213, SLAMF7, MARS1, IL4R, SLC38A1, KIF13A, PSD4, XPOT, DAPP1, RHOBTB3, COL4A5, VMA21, SNX21, EGFR, STK25, EPPK1, WASHC4, FAM199X, JHY, C1orf116, HIP1, PDE4D, LYPD3, MDGA1, POLE2, CCN3, RB1CC1, MAVS, ACTR10, NIBAN1, IDNK, SYNJ2, CDC42SE1, RPTOR, SLC16A13, CDC16, COP1, FAM110C, B3GNT3, TARS1, ZNF618, FAM131B, ZBTB45, ZFYVE9, MALT1, ADORA1, GREB1L, GNPAT, ZNF518B, CHCHD7, PLEKHA6, EPS15, ZNF780B, TRNT1, DGKQ, MAP4K4, HOMER1, AHNAK2, ARRDC3, TXNDC15, WNT3A, PPP3CA, MTMR6, DHRS2, TMEM87B, ATP9A, TCN1, CDC27, RTKN, TMEM17, IGFBP3, APOBEC3G, GBA1, RPS6KA4, PIK3AP1, PLA2G7, SS18, TOR1A, ARL4D, EFR3A, ZBTB38, SLC27A4, FUS, KRT13, TRAPPC14, RMND5B, FUT8, KRT7, PPP2R1B, DECR1, MFAP3L, ARFRP1, PLEKHD1, SYK, SOS2, SLC9A8, ZNF37A, VPS13C, DIRAS3, SIPA1L2, SEPTIN8, AP5M1, TTC19, HES2, GATD1, CLDN23, BOK, ATP13A2, DAB2IP, HR, CASP6, HAS3, KLHDC8B, NAA60, MAFG, NOTCH2NLA, AAK1, SOCS4, SULF2, INF2, PCDHAC1, UBXN2A, GART, HYAL3, ZMYND11, COXFA4L2, RHBDD3, SACK1H, CKAP4, FADS3, MDFI, TFCP2, PHGDH, C5orf24, DVL3, EFNB2, B3GALT5, FAM169A, TASOR, ACP7, KRT37, PARP12, PXDN, IRS1, CHMP6, CES2, DOCK4, RASGRF1, DHX57, SAMD9, RIPK1, SEL1L3, ANKRD11, LOXL4, EMILIN2, TIGAR, ZBTB1, NOTUM, ALOX5, NES, RPRD2, THSD4, SFXN2, NEK1, TNRC18, LZTS2, CASP4, PSEN2, RAB15, RIOX1, DENR, SLC4A3, CD22, RALGAPB, MCIDAS, TSLIG1, ZFYVE28, SLC16A6, GMIP, KIFBP, GNG2, C2orf78, BORCS8, EOGT, EMB, TOMM40L, TRIM27, RNF128, SLC38A10, CDCP1, SOWAHB, FECH, HIPK2, CAPN2, MATN2, GPRC5C, LACC1, ANKFY1, PSME3, EPN3, ADPRH, RANBP2, TRIM35, MT1E, ZBTB47, RBL1, CDC42BPB, RGS19, DENND10, OGFRL1, TNRC6C, SRD5A3, CLMB, NTSR1, LPP, MSX1, EIF5A2, ZNF100, BEX4, CUEDC1, STK32A, TADA2A, PRXL2B, TUBB6, LMBR1, DDX5, GPAT3, COA3, DARS2, TMEM248, TMIE, MTUS1, EEF2K, RDH10, TMEM268, PRKAR1B, EPDR1, EVA1C, NAXD, PAFAH2, IQANK1, UBA3, TNS4, AGPS, NLRC5, IQCE, JOSD2, IFNAR1, IVD, LYRM1, KIF3C, ZNF185, SRSF1, PRR5, FRMD3, MROH6, LYRM7, ARFGEF3, RPH3AL, DNAJC11, C11orf58, TCTA, PSPH, TNS1, PRF1, ARHGEF37, TRPM2, TEX261, TNFRSF9, ARMC7, EIF4G2, KLHL27, AP4E1, DOCK5, SPCS3, SETD7, NADK, ZC4H2, PREPL, TRADD, EVPL, SNX9, RASSF6, MECOM, SLC10A4, HDAC11, KLHL42, ESCO2, BRCA1, MORC4, EIF3J, KCTD15, ZNF75A, SLC30A6, TMEM201, MTCL2, STYXL1, CFAP157, WTIP, PYY, NCDN, CYP1A1, LRRN2, CALB2, ZNF638, ARHGAP31, IFT54, GPT2, PAOX, PURB, CAVIN3, SLC2A6, SLC66A1, GPC1, PDGFC, FANCI, SLC16A9, ZC3H12C, FAM20C, ACP2, TMA16, ZBED5, PEX11B, TMPRSS4, KRT23, RAD50, USP45, PDPK1, CHTF8, FIZ1, DOC2B, UROS, MED22, NDRG4, ANKH, LAMC2, MYD88, MALL, PDLIM7, SLC35E2B, ARHGAP27, AXL, PRNP, STC2, SEC14L2, CUL1, THBD, CYS1, HEMK2, FSAF1, XRCC2, SLC1A5, C2orf72, MAU2, CHURC1, H1-0, ADD1, ATP10D, HNRNPM, FERMT1, TCF7, ZNF544, IFI35, MUC4, ZNF527, AK1, TP53I3, AHRR, TMEM117, SLC38A7, SH2D2A, PARP8, NPLOC4, TMEM64, TSPAN10, QSER1, DBNL, MCAM, SVIP, WARS1, U2SURP, GJB2, SECTM1, FGFR2, TRIM15, ANO1, BLACAT1, AMMECR1, HOXB5, EXOSC10, PRRG2, CHST14, ADM2, GDPGP1, LARGE1, HOMER3, NABP1, COL4A6, ANKFN1, SYNPO2L, FKRP, ADCK5, HOXB13, ZNF440, SDSL, NTN1, CSPG4, HMMR, CARNS1, TINCR, TLCD3A, DLG5, STAT6, METTL8, FOXL1, MOCOS, NECAP1, KCNK13, COMT, SHF, TRIOBP, CLMN, STK38, PPP1R26, B3GALT6, SLC52A3, FAIM, IL27RA, CHAC2, FUT4, RPE65
Column: 12864_2020_7197_MOESM9_ESM.xlsx-HCTSiRNvsHCT_NT_DEG_up-Gene_id
Caption: in the jouvence overexpression condition versus the overexpressed genes in the jouvence depletion yielded **8**  Additional file 9: Table S8. jou-overexpression: genes Down versus siRNA: genes Up (868 genes)

Genes (786): POLR3F, ANKFN1, RMI2, TARS1, SPCS3, CORO2B, COL6A3, PTER, TAS1R3, GREB1L, INF2, ZNF75A, TCTA, CD22, CPT2, WDR72, TMEM150A, MTCL2, TFCP2, SMAD7, TMEM250, SH2D4A, ACTA2, METTL8, OGFRL1, SLC30A6, BEX4, EPM2AIP1, ISM1, LDLRAP1, CHST14, MTMR6, GPER1, SLC35E2B, SLC36A1, ARRB1, MCAM, TSKU, PIGW, SLC6A17, ZNF664, SOS2, DSC2, DOC2B, PNPLA4, BRF1, ARHGAP10, EIF4G2, SRD5A3, WNT3A, ADM2, VWA1, MGME1, SLC1A4, BMP4, SHC2, WARS1, ANKFY1, KIF3C, BTC, LHFPL2, CHML, EPS15, SLC2A6, FZD6, MRAS, RBL1, ZNF268, TMEM139, CLCN7, IKBKE, APLP2, SLC7A11, C5orf34, UROS, TMT1B, ALOXE3, FAM131B, EIF5A2, CSPG4, MFAP3L, NPAS1, B3GNT9, MICALL1, BHLHA15, FAIM, MR1, C2orf72, HES2, MLH3, STXBP5, LAD1, ZNF100, SYTL2, TCF19, CCDC69, LPGAT1, MECOM, TRIM15, TNFRSF9, CLN6, CUL1, HAUS6, PDPK1, GEMIN4, ST6GALNAC2, RBBP8NL, SHH, LPAR5, REPS1, AHRR, ZNF185, SLC4A3, BLACAT1, PARP9, QSER1, UBE2E1, SENP6, PYY, HAS3, SULF2, EIF3J, KRT23, CELSR1, PPP2R1B, PKD2, PDGFC, CHAC2, SLC48A1, LZTS1, TMEM184A, KCTD15, GBA1, TCF7, EPN3, C1RL, CLCN2, UBE2J1, MSX1, DRD1, ADAP2, CCDC15, ARRDC3, TMEM248, ACADM, SOWAHB, MTUS1, FIZ1, FANCI, MYO1C, FSTL3, CDC42BPA, COMMD5, GALE, NOP56, ZNF37A, PRMT6, FECH, LACC1, KRT37, FGFR2, UNC13D, SLC20A1, HPS6, RDH10, RPTOR, STK38, SIPA1L2, DYSF, GATD1, TXNDC15, SLC66A1, PSMG1, RBPMS2, PSEN2, NOTUM, PRSS57, ID2, TOR1A, ADAM21, THBD, LYPLAL1, TMEM87B, MAU2, FAM228B, CARNS1, PRRG2, DNAJC30, SPATA20, SLC38A1, ARMC7, FRMD3, LZTS2, ORAI3, RASSF6, SLC27A4, LAMC2, FURIN, ANO1, EPDR1, TYSND1, ATP13A2, TMPRSS4, FUT8, DPYSL4, MED29, TINCR, ANKH, FAM199X, HOMER3, HYAL3, LAMA3, BORCS8, SEL1L3, SLC37A2, SFPQ, SOCS4, AAK1, IRS1, ANGEL2, SEMA3G, C1orf116, IDNK, RGS19, PSME3, ADCY9, IFT54, KIF13A, ACVRL1, HMMR, RPE65, HR, ZNF502, BEND3, GDPGP1, USP40, CAPN2, CDCP1, SNX9, CASKIN1, TIGAR, ATG2B, NOL9, MLPH, RHBDD3, NAXD, PLEKHG1, HNF4G, CASP6, FAM20C, C1orf216, CCDC90B, PJA1, SLC37A1, GART, PURB, ABCA12, DGKA, ALG10B, TMEM268, ANKRD11, MMP1, SACK1A, IL15RA, ZNF469, APOBEC3F, TRIOBP, VCAN, OSBP2, SUN3, RPH3AL, NPLOC4, KLHDC8B, TMIE, MATN2, NDRG4, TIRAP, XYLT2, LMBR1, MAFG, STK25, RPS6KA4, ZNF544, DIDO1, SYNPO2L, C5orf24, GJB2, SACK1F, SPTSSB, RPAP2, RIOX1, TSLIG1, ABCC3, DRAM1, HOXB9, TBX1, COA3, CHMP6, NBN, BTRC, LYRM1, UPP1, LPP, NCOA2, ZBTB45, B3GALT5, SNX21, B4GALNT1, SCN4A, DENND10, MROH6, DHRS2, AVEN, WTIP, ARSD, HEMK2, MALT1, SAMD9, RIN3, AP5M1, BMAL2, ZBTB38, MAPK8IP2, DSP, VSIG10, KRT13, IGF2R, ZSCAN29, INPP1, CDC42SE1, PLEKHA8, DENR, CALB2, OLFML2A, AHNAK, JOSD2, ZHX1, AK1, AGPAT3, KBTBD11, NECAP1, H1-0, TMEM131, CYTH4, ATP9A, SYT13, TASOR, IARS1, RALGAPB, MALL, CKAP4, HOXB13, TRNT1, ARFGEF3, ZNF527, PIP4K2C, RDH13, NIBAN1, USP9X, MOCOS, AGPS, KRT7, XPOT, LRRC58, MDGA1, RPRD2, MBTPS2, RASGRF1, PSD4, FOXL1, PRKAR1B, SLC9A2, TSPAN10, NAA60, RAB15, RNASEH2B, TMA16, CLMN, KLK7, PDE4D, ADPRH, PRNP, ADD1, XRCC2, RTCA, GMIP, SHF, PRR5, CUEDC1, PLXNA1, LRRN2, ALCAM, CHURC1, HDAC11, NAV1, PARP8, PPP1R26, FEZ1, C11orf58, CHDH, SEC14L4, ARL4D, ZBTB4, MUC4, UBXN2A, IMPACT, COP1, ATR, PARP12, AP5B1, KCTD1, LOXL4, NTSR1, ZFYVE9, EEF1AKMT1, FERRY3, SLC25A24, CYP1B1, TUG1, GNG2, U2SURP, ALDH1L2, B4GALT7, TNK1, TSPAN18, NABP1, DGKQ, ZBED5, SETD7, APPBP2, MYD88, TNS4, CAPN5, ZNF638, FADS3, CAVIN3, PARP4, B3GNT3, MED22, MT1E, CDC16, ZMYND11, JHY, VPS36, RNF213, ITPRIPL2, TMEM165, SRC, MFSD6, STK32A, SLC52A3, RTKN, SYK, KIRREL2, CBLN3, NEK1, SYNPO2, PLA2G7, C1QTNF1, SPDYE3, SVIP, RB1CC1, TP53I3, TTYH2, TCN1, NCKAP1, PLEK2, TTC19, DECR1, NFE2L2, INSYN1, MOB3C, CFAP157, SYNC, STC2, TJP1, EEF2K, KIRREL1, CLMB, GPRC5C, CYS1, PPP6R3, GPC1, EGFR, UBR1, MDFI, ATP10D, MST1R, DDX5, LRSAM1, DHX57, PDLIM7, ZNF445, IQANK1, ARHGAP31, DEGS1, ACP7, KLLN, TNS1, HOXB5, AMMECR1, PLEKHA6, SEC14L2, NTN4, DBNL, ADGRG1, TPM1, HNRNPM, TTC31, DLG5, SERPINB8, ZC4H2, FGF19, TMEM17, NRP1, FAM114A2, STEAP2, ZNF780B, MAP4K4, ADAM19, LARGE1, TMEM201, GNPAT, NADK, DNAJC11, EMILIN2, NTN1, CYP1A1, ARHGEF37, RMND5B, NAE1, PTPN21, TRADD, ARHGAP39, FGD1, SHROOM1, PRXL2B, EXOSC10, COL4A5, GALNT1, CDS2, SERPINA1, MANEAL, NLRC5, FKRP, ZNF594, PAOX, ZDHHC14, ITGA3, ZNF816, TMEM117, ZBTB1, FSCN2, CD24, ARFRP1, KCNK13, DVL3, EPS8L2, RPP25, ROCK2, CALM1, EHBP1, ACOT11, EVPL, SHANK2, IFI35, FAM111B, NFE2L3, CES2, AHNAK2, IRAK1, DLK2, CPTP, USP45, ZC3H12C, IGFBP3, NCDN, THSD4, EMB, TADA2A, PEX11B, EPHA10, DAPP1, TEKTIP1, RNF128, PSAT1, PRF1, ADORA1, TMEM151A, MELTF, PIK3AP1, ARPIN, ZNF618, SMIM3, C2CD2, ACTR10, GPRIN1, ABCD1, VMA21, IL20RB, MORC4, EFR3A, FERMT1, COL4A6, FSAF1, IVD, PRAG1, KIFBP, INKA2, SECTM1, TNRC6C, GPT2, PIP5KL1, DOCK4, PAFAH2, NSUN2, ADORA2B, CSPG5, METTL22, SLC16A6, B3GALT6, ZBTB47, NDOR1, TMEM64, TBP, PPP1R10, PPCDC, BRIP1, STK10, ZNF234, ESCO2, RHOBTB3, S100A11, TRPM2, SPRED3, GXYLT1, EFNB2, LYPD3, ANKIB1, ZNF780A, ZNF518B, SFXN2, ZFYVE28, RANBP2, KAT2B, AIFM2, CLDN23, TOMM40L, KLHDC7B, BRCA1, FUS, KCTD12, PIAS2, LYRM7, IQCE, UBA3, HIP1, MAVS, TRIM35, DIS3L, AXL, ADGRE2, SLC9A8, TMEM37, DAB2IP, SLC38A7, SPPL2A, HOMER1, HID1, ADAT1, SLC16A13, TMPRSS11E, SRD5A1, CHST3, AP4E1, PLEKHD1, POLE2, SNTB1, COXFA4L2, MCOLN3, DCBLD2, DIRAS3, RIPK1, IFNAR1, SLC16A9, ADGRA3, ZNF525, EPB41L5, VPS13C, PSPH, COX19, TRAPPC14, EIF5, TEX261, APOBEC3G, GPRIN2, MYBPH, CHCHD7, NRIP1, SH2D2A, EPPK1, SLAMF7, NES, TMPRSS13, HYCC1, SMIM10L2A, CASP4, NMI, FUT4, FAM169A, FAM110C, PPP3CA, SLC35C1, TNRC18, KIF1C, PCYT1A, ARHGAP27, SNX19, STAT6, BOK, EPHB2, SLC6A9, ZNF440, LTBR, ABHD8, ALOX5, NATD1, ACP2, GMFB, COMT, SUGP1, PCDHAC1, PXDN, RAD50, SIPA1L1, ADCK5, EOGT, DCAF6, IL4R, HRH1, PDS5A, SDSL, SS18, WASHC4, TRIM27, RBM47, NUP54, SLC10A4, CDC42BPB, TTYH3, ICOSLG, MCIDAS, PXDC1, SLC38A10, TLE6, C2orf78, PREPL, MEGF8, TLCD3A, KCTD11, DARS2, SLC1A5, TRAK2, TUBB6, IL27RA, SYNJ2, CDC27, BAG2, ZFYVE16, EVA1C, WNT9A, KLHL27, LHX5, HIPK2, DOCK5, RBBP9, NCBP1, SEPHS2, STYXL1, CHTF8, SRSF1, KLHL42, FOXQ1, SACK1H, PHGDH, TMCO4
Column: 12864_2020_7197_MOESM9_ESM.xlsx-HCTSiRNvsHCT_NT_DEG_up-Gene_Name

Paper: PMC7682050
